Paper: PMC11229300
Source: Rummagene, which extracts columns of genes from supplementary tables. Genes are given as human symbols even where the study used another organism, and not in the table's order.

Column: 12958_2024_Article_1248.nxml-Table_1-Target_gene
Genes (10): ADAMTS7, VEGFA, MMP9, NOX5, ALCAM, TIMP3, OXTR, HLA-G, TF, AVPR1A

Column: 12958_2024_Article_1248.nxml-Table_2-Target_gene
Genes (8): RASSF1, GNA12, IL17A, CCN2, TIMP3, TBXAS1, STAT5A, MMP1
